Paper: PMC4247209
Gene lists read by software from the paper's tables and supplementary files (Rummagene). Names were converted to human gene symbols, whatever the organism studied; row order is not kept.

Column: 13104_2014_3333_MOESM4_ESM.xlsx-i11-Unnamed_8
Caption: central 7 - stranded parallel β-sheet with three α-helices on either side (Figure 2) [5**4**]  Additional file 4: Targeted protein – inhibitor contacts. (XLSX 2 MB)
Genes (13): C12orf57, C3, C5, C6, C9, CD82, CKLF, CTSG, MIEN1, POLR3F, POLR3G, POLR3H, TBL1XR1

Column: 13104_2014_3333_MOESM4_ESM.xlsx-i26-Unnamed_9
Caption: central 7 - stranded parallel β-sheet with three α-helices on either side (Figure 2) [5**4**]  Additional file 4: Targeted protein – inhibitor contacts. (XLSX 2 MB)
Genes (8): C12orf57, C4A, C5, C6, C7, C9, PLAC8, SUPT20H
